Paper: PMC7118120
Source: Rummagene, which extracts columns of genes from supplementary tables. Genes are given as human symbols even where the study used another organism, and not in the table's order.

Column: 41467_2020_15421_MOESM15_ESM.xlsx-Supplementary_Data_13-Unnamed_22
Caption: while the two non-QTL loci were still associated at PGWAS < 10−5 (Supplementary Data **13**)  Supplementary Dataset 13
Genes (17): ALDH1A2 CALCB CYP24A1 GC HAPLN4 INSC KLK10 NADSYN1 PDE3B POR RER1 RRAS2 SEC23A SPON1 SULT2A1 UBXN2B UGT2B7

Column: 41467_2020_15421_MOESM4_ESM.xlsx-Supplementary_Data_2-Unnamed_21
Caption: collider bias from using a heritable trait as a covariate15, we conducted GWAS for **2**  Supplementary Dataset 2
Genes (118): ABCA1 ABO ADAR ADH1C AKR1C4 ALG10B APOB APOE AQP9 BCAS1 CADM2 CCDC93 CD248 CD38 CDIP1 CDKL1 CELSR2 CETP CNOT3 COG5 COPB1 CPS1 CUX2 CYP24A1 CYP26A1 CYP2R1 DCST2 DGAT2 DNAH11 DOK7 DSG1 EBF2 EFNA3 EHBP1 EPHA5 FBRSL1 FDPS FOXO6 FTO GALNT2 GATA4 GC GCKR GJA1 GNAQ GPAM GRID1 HAL HIP1R HTR4 IL22 ITIH3 KIF20B KLHL8 KLK10 LCE3E LCE5A LDLR LIPC LIPG MAFB MAST2 MAT1A MED23 MEF2A MTARC1 NADSYN1 NPAS2 NPHS2 NRIP1 OVOL1 PADI1 PDE3B PDILT PEAK1 PEX10 PLA2G3 PLB1 POU2F3 PPP6R2 RAB2A RABGAP1 REST RPP14 S100A11 SCGN SCMH1 SDR42E1 SEC23A SERPINB11 SLC38A10 SLCO1B1 SNX4 SOX5 SPON1 ST13 STAP2 SUGP1 SULT2A1 TFDP2 TNFAIP8 TRAIP TRMT61A TRPS1 TSKU UBE3D UGT2B4 UGT2B7 UNC5CL USP1 USP3 VGF ZC3H7A ZNF440 ZNF578 ZNF587B ZNF680 ZPR1

Column: 41467_2020_15421_MOESM7_ESM.xlsx-Supplementary_Data_5-Unnamed_1
Caption: To annotate the 2**5**  Supplementary Dataset 5
Genes (754): A2M AADAC AASDH ABCA1 ABCA13 ABCA2 ABCA5 ABCA7 ABCB11 ABCC2 ABCC9 ABCG1 ABCG4 ABCG5 ABCG8 ABHD10 ABHD5 ACAA1 ACAA2 ACAT2 ACBD3 ACLY ACOT8 ACOX2 ACSL3 ACSM1 ACSM2A ACSM2B ACSS1 ACSS2 ADAMTS3 ADGRL3 ADH1A ADH1B ADH4 ADH5 ADH6 ADH7 ADIPOQ ADM AFP AGL AGMAT AGT AGTR1 AHCY AKR1A1 AKR1B1 AKR1B10 AKR1B15 AKR1C1 AKR1C2 AKR1C3 AKR1C4 AKR1D1 ALAD ALAS1 ALAS2 ALB ALDH1A1 ALDH1A2 ALDH1A3 ALDH1B1 ALDH2 ALDH3A1 ALDH3A2 ALDH3B1 ALDH3B2 ALDH7A1 ALDH8A1 ALDH9A1 ALG5 ALLC ALOX12B AMACR AMN AMY1A AMY1B AMY1C AMY2A AMY2B ANGPTL3 ANGPTL4 ANGPTL8 ANO5 APOA1 APOA2 APOA4 APOA5 APOB APOBEC1 APOBR APOC1 APOC2 APOC3 APOC4 APOE APOF APOH APOL1 APOL2 APOL3 APOL4 APOL5 APOL6 APOLD1 APOO APP ARAP2 ARF1 ARG1 ARG2 ARV1 ATF7IP ATG10 ATG12 ATG4A ATG4B ATG4C ATG4D ATG5 ATG7 ATM ATP8B1 ATXN1 AWAT2 B3GAT1 B3GAT2 B3GAT3 B4GAT1 BAAT BCO1 BCO2 BIN1 BLVRA BLVRB BMP1 BPNT1 C1QTNF3 C8G CA12 CACNA1A CACNA1H CAT CAV1 CBR1 CD36 CDA CEBPA CEL CELA3A CELA3B CENPC CES1 CES2 CES5A CETP CFTR CH25H CHMP4C CHPF CHPF2 CHRNA5 CHSY1 CHSY3 CKB CLIP3 CLN6 CLN8 CLU CNBP CNDP2 CNEP1R1 CNTN4 COMT COX10 COX15 CP CPA3 CPOX CPS1 CRABP1 CRABP2 CRH CRYL1 CSGALNACT1 CTDNEP1 CUBN CWH43 CYB5R1 CYB5R2 CYB5R3 CYP11A1 CYP11B1 CYP11B2 CYP17A1 CYP19A1 CYP1A1 CYP1A2 CYP1B1 CYP24A1 CYP26A1 CYP26B1 CYP26C1 CYP27A1 CYP27B1 CYP2A13 CYP2A6 CYP2A7 CYP2B6 CYP2C18 CYP2C19 CYP2C8 CYP2C9 CYP2D6 CYP2E1 CYP2F1 CYP2J2 CYP2R1 CYP2S1 CYP2U1 CYP2W1 CYP39A1 CYP3A4 CYP3A43 CYP3A5 CYP3A7 CYP46A1 CYP4A11 CYP4A22 CYP4B1 CYP4F11 CYP4F12 CYP4F2 CYP4F3 CYP4V2 CYP51A1 CYP7A1 CYP7B1 CYP8B1 DBI DCXR DDAH1 DDHD1 DGAT1 DGAT2 DHCR24 DHCR7 DHDH DHRS2 DHRS3 DHRS4 DHRS4L2 DHRS9 DISP3 DPM1 DPM2 DPM3 DPYD DPYS EARS2 EBP EBPL EHD1 ELOVL6 EMP1 ENPP1 ENPP3 EPHA5 EPHX1 EPRS1 ERG28 ERLIN1 ERLIN2 ESR1 EXT1 EXT2 FABP3 FABP6 FANCF FASLG FDFT1 FDPS FDX1 FDX2 FDXR FECH FERMT2 FGF23 FGFR4 FGL1 FITM2 FMO1 FMO2 FMO3 FNTB FOXC1 FSHB FTH1 FTMT G6PC1 G6PC2 G6PD GAA GANC GAS2 GBA2 GBE1 GC GCK GCKR GCLC GCLM GCM2 GGCT GGPS1 GGT1 GGT5 GGT7 GIP GLYAT GMPR GMPS GNPNAT1 GOLGA7 GOT1 GPAA1 GPAM GPCPD1 GPI GPLD1 GPRC5A GPRC5D GRIN2B GSG1 GSS GSTA1 GSTA2 GSTA3 GSTA4 GSTA5 GSTK1 GSTM1 GSTM2 GSTM3 GSTM4 GSTM5 GSTO1 GSTO2 GSTP1 GSTT2 GSTZ1 GUCY2C GUSB GYS1 GYS2 HCCS HDLBP HEBP1 HHAT HINT2 HK1 HK2 HK3 HMBS HMGCR HMGCS1 HMGCS2 HMOX1 HMOX2 HNF4A HPR HPRT1 HSD11B1 HSD11B2 HSD17B1 HSD17B11 HSD17B12 HSD17B14 HSD17B2 HSD17B3 HSD17B4 HSD17B6 HSD17B7 HSD17B8 HSD3B1 HSD3B2 HSD3B7 HSPG2 HTATIP2 IDI1 IDI2 IFITM1 IGF2R IL1B IL4 IL5RA IMPDH1 IMPDH2 INS INSIG1 INSIG2 ITPA KCNJ8 KEAP1 LARGE1 LARGE2 LBR LCAT LCN12 LDHB LDLR LDLRAP1 LEP LEPR LGMN LHB LIPA LIPC LIPE LIPG LMF1 LPA LPCAT3 LPL LRAT LRP1 LRP2 LRP5 LRP6 LRRN1 LSR LSS LYPLA1 LYPLA2 LYPLAL1 MAOA MAOB MAP6D1 MAT1A MAT2A MAT2B MBOAT4 MBTPS1 MBTPS2 MECP2 MED1 MED13 MGAM MGST1 MGST2 MGST3 MIOX MLXIPL MMAB MPO MPPE1 MSMO1 MSR1 MSX2 MT3 MTR MTTP MUC15 MVD MVK MYLIP NAIP NAT1 NAT2 NELL1 NHERF1 NMT1 NMT2 NNMT NOTUM NPC1 NPC1L1 NPC2 NPFFR2 NR0B1 NR0B2 NR1H2 NR1H3 NR1H4 NR1I2 NR2F2 NR5A2 NSDHL OAS2 OLR1 OPLAH OPN4 OPN5 OSBP OSBPL1A OSBPL5 OTC P4HB PADI1 PADI2 PADI3 PADI4 PAOX PAPSS1 PAPSS2 PBX1 PCDHGA3 PCSK9 PCYOX1 PDPN PEX3 PGAP1 PGAP2 PGAP3 PGGT1B PGM1 PGM2 PGM2L1 PIGA PIGB PIGC PIGF PIGG PIGH PIGK PIGL PIGM PIGN PIGO PIGP PIGQ PIGS PIGT PIGU PIGV PIGX PIGY PIGZ PLA2G2A PLA2G7 PLAGL2 PLAUR PLEKHA1 PLIN5 PLTP PMVK PNLIP PNPLA2 PNPLA4 POLD1 POMC PON1 POR PORCN PPARA PPARD PPARGC1A PPFIBP1 PPM1A PPM1B PPOX PPT1 PRDM2 PRKAA1 PRKAA2 PRKACA PRKACB PRKACG PRKAG2 PRLR PSMC6 PTGDS PTGIS PTGS1 PTGS2 PTTG2 PVR PYGB PYGL PYGM RARA RBP1 RBP2 RBP4 RBP5 RBP7 RDH10 RDH11 RDH12 RDH16 RDH5 RDH8 RETSAT RGN RHO RLBP1 RORA RPE RPE65 RPEL1 RXRA SAA1 SAA2 SAA4 SAR1B SC5D SCAP SCARB1 SCARF1 SCP2 SCP2D1 SCPEP1 SDC1 SDR42E1 SDR42E2 SELENOS SERPINA5 SERPINA6 SESN2 SFRP4 SGPL1 SHH SI SIRT1 SLC12A5 SLC17A6 SLC27A2 SLC27A5 SLC34A1 SLC34A2 SLC34A3 SLC35D1 SLC66A1 SLC6A5 SLCO1A2 SLCO1B1 SLCO1B3 SLCO1C1 SMOX SNX17 SNX9 SOAT1 SOAT2 SORD SORL1 SQLE SRD5A1 SRD5A3 SREBF1 SREBF2 STAR STARD3 STARD4 STARD5 STAT5B STS STX12 STYX SULT1A1 SULT1A2 SULT1A3 SULT1A4 SULT1B1 SULT1C2 SULT1C4 SULT1E1 SULT2A1 SULT2B1 SULT4A1 SYT7 TBC1D1 TBXAS1 TFAP2B TFCP2L1 TIPARP TK1 TK2 TM7SF2 TNFSF4 TPMT TREH TRERF1 TRNT1 TSPO TTPA TYMP UBIAD1 UCK1 UCK2 UCKL1 UGDH UGP2 UGT1A1 UGT1A10 UGT1A4 UGT1A6 UGT1A7 UGT1A8 UGT1A9 UGT2A1 UGT2A3 UGT2B10 UGT2B11 UGT2B15 UGT2B17 UGT2B28 UGT2B4 UGT2B7 UGT3A1 UGT3A2 UGT8 UMPS UPB1 UPP1 UPP2 UROD UROS UXS1 VKORC1 VKORC1L1 VLDLR VPS4A VPS4B WDR45 WDR45B WIPI1 WIPI2 WNT4 WWOX XBP1 XDH XPR1 XYLB YWHAH ZDHHC1 ZDHHC12 ZDHHC14 ZDHHC15 ZDHHC16 ZDHHC17 ZDHHC18 ZDHHC2 ZDHHC20 ZDHHC21 ZDHHC22 ZDHHC23 ZDHHC3 ZDHHC5 ZDHHC6 ZDHHC7 ZDHHC8 ZDHHC9 ZMAT4

Column: 41467_2020_15421_MOESM5_ESM.xlsx-Supplementary_Data_3-Unnamed_15
Caption: summary statistics using LD between SNPs estimated from a UKB subset (“Methods”), and identified 14**3**  Supplementary Dataset 3
Genes (87): ABCA1 ABO ADAR ADH1B AKR1A1 ALDH1A2 APOB APOC1 APOE ASH1L BCAS1 BCL7C CADM2 CARMIL1 CELSR2 CETP CNOT3 COG5 CPS1 CUX2 CYP24A1 CYP26A1 CYP2R1 CYP7A1 DCST2 DGAT2 DLK1 DOCK7 DOK7 DSG1 EBF2 EHBP1 EXOC4 FOXO6 GALNT2 GATA4 GC GCKR GRID1 HAL HLA-DQB1 HSD17B11 HTR4 KIF20B KLK10 LDLR LIPG MAFB MAGED1 MAT1A MED23 MEF2A NPHS1 NRIP1 PADI1 PCSK9 PDE3B PDILT PEAK1 PEX10 PLA2G3 POU2F3 PPP1R13B PPP6R2 PURG RAB2A RABGAP1 RBM6 REST RETREG3 SAXO6 SDR42E1 SEC23A SERPINB11 SHANK2 SLCO1B1 SUGP1 SULT2A1 TENT5B TRPS1 UGT2B4 UGT2B7 USP3 VGF ZNF491 ZNF680 ZPR1

Column: 41467_2020_15421_MOESM11_ESM.xlsx-Supplementary_Data_9-Unnamed_4
Caption: i.e., 0.05/15,504, being the total number of probes tested in SMR analysis; Supplementary Data **9**  Supplementary Dataset 9
Genes (136): ABO ADAR ADH1A AFF1 AKR1A1 ALG10 AMDHD1 AP1S1 APEH ARG1 ATP13A1 AVIL BAG5 BCKDK BTBD10 C3orf18 CADM2 CALCB CCDC93 CELSR2 CERS2 CETP CFAP119 CFL1 COPB1 CRNN CTSS CYP24A1 CYP2R1 DAP3 DGAT2 DHCR7 DNAH11 DOCK7 EEF1AKMT3 FDPS FLG FOXO6 GBA1 GJA1 GNL3 GOLPH3L GPX1 HAL HCN3 HEMK1 HORMAD1 HSD17B11 HSD17B13 HSD3B7 INKA1 INSIG2 IQCN JUND KAT8 KLC1 KLK10 KRTAP5-10 KRTAP5-7 KRTAP5-8 KRTAP5-9 LINGO4 MAPKAPK3 MAT1A MAU2 MED23 MLX MOB1B MST1 MST1R MSTO1 MUS81 MUTYH NADSYN1 NAGLU NEIL2 NPFFR2 NRBF2 NRBP1 PADI1 PAFAH1B2 PCSK7 PDE3B PNN POU2F3 PRR14 PRSS36 PRSS53 PSMC3IP PSRC1 RABGAP1 RASGRP1 RBM6 RC3H2 RIT1 RNF123 RNF40 RRAS2 SDR42E1 SETD1A SETDB1 SIDT2 SLC12A3 SLC4A4 SORT1 SPARCL1 SPIRE2 SPON1 STX4 SYT11 TCHH TESK2 TMC4 TRAPPC6B TRMT61A TSFM UBA7 UBQLN4 UGT2B11 UGT2B17 UGT2B28 UGT2B7 USP1 USP3 VKORC1 WDR6 WIPI1 XRCC3 YY1AP1 ZBTB26 ZBTB6 ZBTB7B ZNF440 ZNF646 ZNF668 ZPR1
